Paper: PMC8781935
Gene lists read by software from the paper's tables and supplementary files (Rummagene). Names were converted to human gene symbols, whatever the organism studied; row order is not kept.

Column: jpm-12-00040.nxml--Gene_Code
Caption: (IPA) software to identify upstream regulators of the identified significantly up- and downregulated proteins (**Table 3**)  Upstream regulator of significantly up- and downregulated proteins in LCL721.221/sHLA-B*57:01 cells compared to parental cells following ABC treatmentCSF1KAT2IRF3STAT6IKZF1
Genes (5): AADAT, CSF1, IKZF1, IRF3, STAT6
